Source: Rummagene, which extracts columns of genes from supplementary tables. Genes are given as human symbols even where the study used another organism, and not in the table's order.

Genes (90): AAMP, ADSL, ARFIP1, ASH2L, AUP1, BRD4, BZW2, CCDC137, CCDC22, CCDC86, CD99, CDKN2A, CELF1, CLASP1, CPSF3, CYB5R2, DCTPP1, DDI2, DDX23, DDX41, ERLIN2, FKBP9, FLOT2, FSTL1, FTH1, GBE1, GNG12, GNPDA1, GTF2H1, GTF3C1, GTF3C5, HDGFL2, HIBCH, HMGN2, HMGN4, HMGN5, HTRA1, ITGA1, JAGN1, KRT10, KRT2, KRT9, LBR, LRPAP1, ME2, MRPS35, MTAP, MYO5C, NCAPD3, NCOA7, NDUFS7, NOB1, NPR3, NUBP2, NUP50, NUSAP1, OGA, OGFOD1, OXA1L, PAFAH1B3, PCNP, PIGS, PLA2G4A, POLA2, PPP1R8, PRKRA, PRRC2C, RAB5A, RALB, RBM12B, RBM34, RBMXL1, RCN2, RPP25, RRP7A, SRPRB, SYMPK, TCEAL4, TMED5, TMEM33, TPM2, TUBB6, TYMS, UBE2K, UPF3B, VAMP8, VWA8, WRNIP1, ZMYND8, ZNF326
Column: pone.0245810.s001.docx-0-GENE
Caption: to define the differentially expressed proteins, 92 proteins were finally selected for further analysis (**S1 Table**)  Differentially expressed proteins (≥ 5-fold change in the cells treated with 4HNE-Trx1 vs the cells treated with Trx1).(DOCX)  Click here for additional data file

Paper: PMC7833214
